Paper: PMC9438971
Source: Rummagene, which extracts columns of genes from supplementary tables. Genes are given as human symbols even where the study used another organism, and not in the table's order.

Column: mmc5.xlsx-Sheet1-Gene_names
Caption: genes, unlike Paneth cell markers, was not affected by rapamycin treatment (Figure S7C and **Table S4**)  Table S4. Differential proteomics profiling of hISOs with or without addition of IL-22 and drug treatments, related to Figure S7 and STAR Methods details
Genes (236): ERAP2 SMOC2 PGK2 SPC24 RGPD3 CYCS SEC61B HSPE1-MOB4 ISCA2 CLNS1A FDFT1 TBC1D2B RARRES1 FIS1 C6orf132 HIRIP3 FABP6 STING1 C11orf68 TOP2A BSPRY DDA1 CASP6 SLC25A1 IMP3 DARS2 NCOA5 SUMO3 LGALS1 H1-3 FAU HERC1 BUD13 PGRMC2 CHCHD4 MIF HMGA1 MAX RCOR3 ARMC10 SNX18 VPS37A REG4 NR3C1 PRSS23 PPIF SERPINA3 CNOT4 TBC1D22A NCK2 TTC19 HPGD PCSK1N GBP1 CXCL5 RPL34 KLK1 RPL6 THTPA KLK6 ESRP1 XTBD1 SERPINA1 HNRNPD ATP2C2 KLK8 RPL8 SACK1E TOR1AIP1 MCU DACH1 MAN1A1 ABHD11 SRC ITFG1 SPTLC2 SHARPIN RPL4 OCIAD2 GABARAPL2 ALDH16A1 CYC1 TC2N CORO1A PCBP2 CFI RPL36 FAM162A CES3 S100A6 RPS6 LDHA H1-5 MSI1 PDCL3 STX18 NID1 HEMK2 FRZB VPS29 CNOT2 SMTN GLTP DEFA6 LZIC PTCD3 METTL26 ANXA11 TRAF4 TPP1 ZFP36L1 MACO1 RBM12B EPHA2 SURF6 PLA2G2A RPL14 MUC17 DEFA5 CLDN7 SRXN1 DMD GOT2 NDUFV2 CFB FADS2 MAP2K7 TOR1A SIL1 COMMD8 RPS8 UBA7 CASP5 TNFAIP2 DMBT1 RPL13 MARCKSL1 AAMP F8A1 TBL2 TSC22D4 TAX1BP1 RPL18A NFIB C9orf152 RABIF POFUT4 CASP1 MAP3K5 RBP2 THBS2 ADA GABPA EFNB2 ATP5F1D RRP36 CDC26 NHEJ1 ITLN2 MRPL13 BID THEM6 RPL19 LAMA1 MAD2L1 GSDMA DGKZ NEU1 DYNLL2 DIABLO RPL28 FBXO22 PARP9 GNPAT MED23 ZNF581 KNOP1 RRAS RPL29 RPL15 SRSF10 KLF3 RPL10 MRPL44 PFDN4 CASZ1 POLE4 ZFYVE19 SLC44A1 RPS9 HTRA1 RPL27 ARRB1 ANXA7 EMD PPT1 JUN MED8 USP53 SPINK1 SORL1 PCK2 MRFAP1 TRADD GGH CDC42EP5 MAPKAPK3 RFK PIP4K2A LEMD2 PDLIM2 WDR74 MECR NOS2 CROT NAA50 DNPH1 GINS2 PPP2R2D REG1B CCDC85C DVL2 CLCC1 SCD SLFN5 REG1A POP4 EBNA1BP2 PARP14 S100A14 C19orf25 NNT DPYD ATAD2 TDP1 ACP3
